Paper: PMC11652479
Source: Rummagene, which extracts columns of genes from supplementary tables. Genes are given as human symbols even where the study used another organism, and not in the table's order.

Column: DataSheet1.pdf-7-Gene
Genes (6): FSTL1 FUT8 GAPDH MCPH1 TOPORS TP53

Column: DataSheet1.pdf-14-Unnamed_0; DataSheet1.pdf-14-Unnamed_1
Genes (11): FUT8 HMGA1 MET NRIP1 PBX1 PDCD1LG2 PLAU PUM2 SCG2 SLC2A1 VCP
